Paper: PMC4888756
Gene lists read by software from the paper's tables and supplementary files (Rummagene). Names were converted to human gene symbols, whatever the organism studied; row order is not kept.

Column: srep27030-s3.xlsx-Supplemental_Table_2-Gene_Name
Caption: Supplementary Table S2
Genes (805): A2M, ABCA7, ABCB11, ABCB9, ACOT12, ACSBG2, ACSF3, ACTRT2, ADAM17, ADAP1, ADARB1, ADCY9, ADGRB1, ADGRE1, ADGRG7, ADGRL2, ADGRL3, ADO, ADPGK, AFAP1, AFF1, AGO4, AHR, AK8, AKAP13, AKAP6, ALCAM, ANAPC2, ANGPT1, ANK3, ANKH, ANKRD17, ANKRD24, ANKRD42, ANXA6, AP1AR, AP1M1, APBA3, ARAP2, ARF1, ARFGEF2, ARHGAP10, ARHGAP18, ARHGAP31, ARHGAP45, ARHGDIA, ARHGEF25, ARID1B, ARID5B, ARMC5, ARRDC1, ARSA, ASPSCR1, ATF3, ATF7IP2, ATG10, ATP5F1D, ATP5IF1, ATP6V0A4, ATP6V0C, ATP6V1G3, ATP8A1, ATXN7, ATXN7L1, ATXN7L3B, AXIN1, AZI2, B3GNT5, BACH1, BACH2, BAIAP2, BANK1, BCAT1, BCL2, BEND6, BHLHE40, BLVRB, BMF, BOP1, BSG, BTG3, C15orf62, C19orf53, C19orf67, C19orf81, C1GALT1C1, C22orf42, C4orf46, C6orf15, C8orf82, C9orf72, CA13, CA8, CACNB2, CAMK1D, CAPS2, CARD6, CARD8, CASP10, CASP8, CAST, CBLN2, CBX7, CCDC138, CCDC148, CCDC154, CCDC191, CCDC28A, CCDC88C, CCDC9, CCL4, CCT2, CD180, CD28, CD44, CDC25C, CDC34, CDC50A, CDH3, CDIP1, CDK14, CDT1, CELF2, CELSR3, CENPS-CORT, CEP128, CFAP144, CFAP90, CGGBP1, CHD7, CHD9, CHMP1A, CHMP6, CIAO3, CIC, CIRBP, CLASRP, CLDN12, CLDND1, CLUH, CMC1, CMTM7, CNR2, CNTF, CNTNAP2, COASY, COL19A1, COL26A1, COL9A3, COMMD10, COX4I1, COX7A2, CPLANE2, CPOX, CREB5, CRNN, CROT, CRTC1, CRYBG3, CSF2, CUBN, CXCR4, DAZAP1, DBNDD1, DCAF12L1, DCBLD1, DDI1, DDX54, DECR1, DGCR6L, DHDDS, DHRS12, DIMT1, DIPK2B, DISP2, DIXDC1, DLG2, DMAP1, DMC1, DMRTA1, DNAAF5, DNAH1, DNAJA1, DNAJB1, DNAJC10, DNAJC5, DNAJC6, DNLZ, DNMT3B, DOHH, DSEL, DUS3L, DUSP10, DUSP2, DUSP22, DUSP6, DVL1, DVL2, DXO, DYNC1LI1, DYNC2I2, DYRK1B, E2F3, EEF1D, EEF2, EEPD1, EFCAB6, EFEMP2, EFHC1, EFNB2, EFTUD2, EGR3, EHMT1, EIF3D, EIF3K, ELAPOR2, ELK3, ELL2, ELMO1, ELMO2, ELP5, EMB, EMC10, EMILIN2, EMP1, ENPP2, EPB41, EPHA6, ERAP2, ETV6, EXD3, EXO1, FAM107B, FAM110A, FAM13A, FAM168A, FAM3C, FAS, FBXO15, FBXO31, FBXO43, FBXW5, FCGBP, FCHSD2, FER, FIGNL1, FILIP1L, FKBPL, FLYWCH1, FNDC11, FOSL2, FOXK1, FOXN3, FRG1, FSHR, FSTL3, FSTL5, FUS, FUZ, G2E3, GAA, GADD45B, GAS7, GBE1, GCNT1, GCSAM, GDA, GET4, GLMN, GLOD4, GLS, GMEB2, GNB1, GOPC, GPCPD1, GPR137, GPR150, GPRIN3, GRB2, GRIP1, GRM4, GRWD1, GTF2I, GXYLT1, GYG1, H2AJ, HACL2, HDAC9, HEBP2, HECA, HEXB, HEY2, HFM1, HHAT, HIGD1B, HIVEP2, HLA-DQA1, HLA-DQB1, HLA-DRA, HMGN2, HMGXB4, HNRNPA3, HOXB1, HPCAL1, HS6ST1, HSPG2, IER2, IFI44, IFNA2, IFT81, IGF2R, IKZF1, IKZF2, IL15, IL31RA, IL3RA, IL7R, ILRUN, IMPG2, IQCE, IRF2, IRF2BP2, ISCA1, ITGB1BP1, ITPR2, JADE2, JAKMIP2, JAM2, JMJD1C, KASH5, KBTBD7, KCNAB1, KCNG1, KCNK9, KCNN2, KCNQ4, KCTD12, KCTD18, KDSR, KIAA0513, KIAA0825, KIAA1614, KIAA2013, KIF13B, KIF22, KIF26B, KIF5C, KIFC2, KLC1, KLF16, KLF4, KLHL14, KLHL42, KLHL9, KMT2A, KPNA5, KPNA6, KRAS, LAIR1, LAMP3, LAPTM5, LAT2, LCLAT1, LDHAL6B, LIAT1, LIG1, LIMS1, LNPEP, LOC728743, LOXL2, LRRC3, LRRC8C, LRRK2, LRSAM1, LXN, LY75-CD302, LYNX1, LYST, MACC1, MACIR, MAML2, MAMSTR, MAN1C1, MAP2, MAP2K2, MAP2K7, MAP4, MAP9, MARCKSL1, MAZ, MBD3L3, MBD3L5, MBP, MCM3, MCOLN1, MCOLN2, MED17, MED26, MED27, MEF2A, MEF2C, METAP2, METTL4, MEX3D, MGST2, MICU2, MINK1, MIPEP, MLX, MMAA, MMP7, MNT, MOCS3, MOSPD1, MOSPD2, MOXD1, MPPED2, MRFAP1, MRPL27, MRPL54, MSGN1, MSL3, MSR1, MTCH1, MTHFD1L, MTHFR, MYADM, MYCBP, MYPOP, NAA40, NAIF1, NAPG, NCBP1, NCOR2, NCR3, NDRG4, NDUFA10, NEK7, NELFB, NFKBID, NFKBIZ, NHSL1, NIFK, NIPSNAP3A, NIT2, NLGN1, NR1H2, NRDC, NRP2, NSD2, NSF, NTMT1, NXPE3, ODAD1, ODF1, OGFOD3, OPRM1, OR1D4, OR2B2, OR4C46, OR7C2, OSER1, OTULIN, OXR1, P2RY1, P2RY6, P4HTM, PACS2, PAQR3, PARP8, PBX3, PCDH10, PCMTD2, PDCD1LG2, PDE4D, PDIA6, PDP1, PDXDC1, PEG10, PELI3, PFN1, PGAP1, PGAP6, PHF12, PHF21A, PHKB, PHLDA1, PIK3AP1, PIK3CG, PIK3R1, PIK3R2, PIK3R5, PIP4K2A, PLCL2, PLEKHA3, PLEKHJ1, PLSCR1, PLSCR2, PMAIP1, PMF1-BGLAP, PNN, POLD1, POMP, POU2AF1, POU3F4, PPA2, PPIAL4E, PPM1B, PPP1R14C, PPP1R37, PPP2R5C, PPTC7, PRCP, PRDM2, PRKCB, PRKCH, PRKCZ, PRMT6, PRMT9, PRPS1, PRR16, PTER, PTGER2, PTGER4, PTGIR, PTGS2, PTH2R, PTK6, PTPN11, PTPN13, PTPRC, PTPRK, PTPRM, PTPRS, PYGM, RAB27A, RAB28, RABGAP1L, RAD23A, RAD9A, RADX, RAMP3, RAP2B, RASGEF1B, RASGRP2, RASGRP3, RASIP1, RASSF9, RBFOX2, RBFOX3, RBM27, RBM43, RBMXL1, RCE1, RCL1, RCN3, REEP3, RELB, REXO1, RFC3, RFFL, RGPD2, RGS1, RGS12, RGS2, RHOBTB1, RHOH, RILP, RMP64, RNF122, RNF123, RNF126, RNF130, RNF138, RNF169, RNF223, RNPS1, RO60, RPL36, RPL38, RPL9, RPS19, RPS19BP1, RPS3, RPS5, RPS6KA6, RTN4, RUFY3, RUFY4, RUNX1, RXRA, SAAL1, SAFB2, SAMD1, SAMD4A, SAXO6, SCFD1, SCIMP, SCMH1, SDHB, SDK2, SELENOW, SELL, SENP8, SERPINB8, SERPINE2, SESN3, SGF29, SH3GLB2, SHARPIN, SIGLEC16, SIN3B, SIPA1L1, SIRAL2, SLC16A7, SLC25A23, SLC30A2, SLC35E2B, SLC35H1, SLC38A1, SLC43A3, SLC5A5, SLC7A1, SLC7A7, SLC9A1, SLCO5A1, SLF1, SLX4, SMAD1, SMAD2, SMAD3, SMARCA2, SMARCA4, SMARCE1, SMC3, SMG6, SMG9, SMIM1, SMKR1, SNAPC2, SNRNP70, SNX13, SORL1, SPACA1, SPATA13, SPEN, SPHK2, SPRY2, SPTBN1, SPTBN4, SQSTM1, SRD5A3, SRFBP1, SRI, SSH2, SSPN, SSU72, ST8SIA4, STAT4, STEAP1B, STK24, SULF2, SURF6, SYBU, SYNGR3, SZT2, TACC1, TANK, TBC1D1, TBC1D10B, TBCD, TBXAS1, TCF3, TDP1, TENT5A, TEX30, TGFBR2, TGIF2LX, THAP2, TIGD4, TIGD5, TIMM13, TIMM21, TJP3, TLCD3B, TLE3, TLE4, TM9SF4, TMCO6, TMEM116, TMEM126A, TMEM154, TMEM165, TMEM184B, TMEM219, TMEM231, TMEM232, TMEM250, TMEM259, TMEM267, TMEM39B, TMEM52, TMEM53, TMEM71, TMEM94, TMTC2, TMX3, TNFAIP3, TNFAIP8, TNFRSF11A, TNFRSF21, TNFSF10, TNFSF13B, TNIK, TNIP2, TOLLIP, TONSL, TPGS1, TPTE, TRA2A, TRAK1, TRANK1, TRAPPC2L, TRIB2, TRMU, TRPM6, TRPS1, TTC39C, TTK, TXNIP, UBAC1, UBE2G1, UBE2I, UBE2N, UBE4A, UCK1, UPF1, USF2, USP12, USP6NL, VPS13D, VRK3, VWA5B2, WBP4, WDFY1, WDR45B, WDR5, WRAP53, XPA, XRCC1, XYLT2, YJU2B, YPEL5, YTHDC2, ZBED1, ZBED4, ZBTB10, ZBTB20, ZC3H18, ZFPM1, ZFPM2, ZIK1, ZNF180, ZNF217, ZNF225, ZNF227, ZNF230, ZNF260, ZNF273, ZNF274, ZNF302, ZNF329, ZNF331, ZNF335, ZNF350, ZNF416, ZNF470, ZNF559-ZNF177, ZNF569, ZNF570, ZNF583, ZNF611, ZNF613, ZNF614, ZNF616, ZNF618, ZNF649, ZNF652, ZNF768, ZNF77, ZNF772, ZNF778, ZNF784, ZNF787, ZNF814, ZNF83, ZNF837, ZNF845, ZNF846, ZNF850, ZNRF3, ZP3, ZSCAN18, ZWINT, ZXDA
